Paper: PMC6375997
Source: Rummagene, which extracts columns of genes from supplementary tables. Genes are given as human symbols even where the study used another organism, and not in the table's order.

Column: 41598_2019_Article_38587.nxml--Gene_Symbol
Caption: database of gene-disease associations, we identified a list of fifty obesity related genes (Table **4**)  List of top 50 obesity-related genesaESR1MC3RUCP2IRS1HSD11B1SIRT1F2SIM1AGRPNPY5RCYP2E1ICAM1CPESERPINA12PMCHLBPACSL1GPX3HK2SIRT3FOXO3GLULHADHTFNEIL1
Genes (8): ADRB3, CPE, CYP2E1, FTO, GLUL, ICAM1, PACS1, SIM1
